Paper: PMC10719505
Gene lists read by software from the paper's tables and supplementary files (Rummagene). Names were converted to human gene symbols, whatever the organism studied; row order is not kept.

Column: main.nxml--ID
Caption: are shown in Table 4, and the importance of the effects are shown in **Table 5**  Importance of the effects (IC)C2C16C4C6C1C10C12C9C13C15C11C3C5C14C7C8
Genes (10): SUPT20H, C3, C7, C9, C12orf57, C5, PLAC8, C2, C4A, C6
